Paper: PMC11177784
Gene lists read by software from the paper's tables and supplementary files (Rummagene). Names were converted to human gene symbols, whatever the organism studied; row order is not kept.

Column: Data_Sheet_1.docx-2-THIRD_AXIS_PASSAGE
Genes (5): C6, C5, C2, C3, C4A
